Paper: PMC6160384
Gene lists read by software from the paper's tables and supplementary files (Rummagene). Names were converted to human gene symbols, whatever the organism studied; row order is not kept.

Column: 13238_2017_480_MOESM12_ESM.xlsx-LUAD_downTranscriptUpMiR_Nodes-Unnamed_2
Caption: Supplementary material 12 (XLSX 159 kb)
Genes (48): CALM1, FOXO1, STAT5B, PRICKLE2, SKI, SMAD7, EIF4E2, DCN, RHOA, EVL, B3GNT2, RRAS, DPYSL2, DAPK2, ARHGAP29, HOXA5, ST3GAL2, IL6, EPAS1, DKK2, CRK, PPP2CB, FZD4, PREX1, FBP1, CDKN1A, SOCS3, EGR1, RHOJ, SPTBN1, PTPN1, FOXO4, ARAP2, NFKBIA, SORT1, ARHGAP18, LAMC3, SMAD6, CCND2, PRKCE, BMP2, CXCL2, GAB2, JUN, SRGAP2, BMPR2, TNFAIP3, SOX17

Column: 13238_2017_480_MOESM12_ESM.xlsx-LUAD_upTranscriptDownMiR_Nodes-node_label
Caption: Supplementary material 12 (XLSX 159 kb)
Genes (61): PPAT, NARS2, CCNE2, MED10, PSMB2, XRCC2, PRIM2, CANT1, RPL36A, AP1S1, ZWINT, RAD9A, BANF1, COL3A1, MCM5, CASP3, TOP2A, RXRB, POLR3A, MARS2, EIF2AK2, POLD4, AP1M2, PSMB4, SMUG1, DARS2, RRM2, PSMC6, PFAS, RPL37, TOPBP1, CPSF1, OGG1, PARS2, KCTD13, HNRNPC, UBE2T, SEMA3A, DDIT3, TK1, ERO1A, PPIA, COL1A2, PAK1, MYC, POLR2D, PCBP2, AHCTF1, ADSS2, DNA2, SNRNP200, EIF2B4, EIF3G, PARP1, LIMK1, NME4, CDC34, COL1A1, PCNA, PFN2, ATP2A2

Column: 13238_2017_480_MOESM12_ESM.xlsx-LUSC_downTranscriptsUpMiR_Nodes-node_label
Caption: Supplementary material 12 (XLSX 159 kb)
Genes (130): TLR7, IQSEC1, LAMB2, DPYSL2, NOD1, ICAM1, PRKCB, ITGA1, SPTBN1, PPP2CB, UBE2D3, FGF7, CARD8, PREX1, ARHGAP18, PARD6B, ARHGEF12, MYD88, CDH5, GNAQ, SMAD7, APH1B, DUSP6, IL6, DAB2, CXCL12, PDGFB, ITGA9, DUSP3, CTSO, ZFYVE16, EHD4, ATP6V0D1, RPS6KA3, AP1S2, CHMP2B, SNAP23, STX7, FLT4, RIPK2, RBL2, EGR1, IFNAR1, ACP5, LCP2, RIPK1, CAPN2, RAB5A, MYL12A, SRGAP2, PRKCZ, MSN, SOX17, LAMP3, CXCL2, CTSZ, LAMC3, SLC17A5, CAV2, F2RL3, RHOA, ARHGAP29, TPP1, BMP2, JUN, MEFV, STX2, MYH10, COL4A4, HOXA5, KDR, PRKAR1A, SSH2, FUCA1, ADCY9, RAB11FIP2, MAP3K8, EZR, ADRB2, RDX, RHOU, GRK5, MYL6, RABEP1, ARAP2, PALS1, PTPN1, CTNNA1, RHOJ, BMPR2, STX12, RRAS, PRKCE, CTSH, CLASP2, ASAH1, TMSB4X, LDLR, TWF2, GGA2, ID2, CRK, CGN, VAMP3, RHOB, EPB41L2, FGF2, GLB1, CTSS, TLN1, ARHGEF17, CLN5, STX3, SMAD6, CX3CR1, STAM2, PLXND1, RHOBTB2, CCL2, ROCK1, VAMP2, CCL4, STX11, RAB11FIP1, MAGI1, VPS36, CD68, GIT2, AFDN, SH3GLB1

Column: 13238_2017_480_MOESM12_ESM.xlsx-LUSC_upTranscriptDownMiR_Nodes-node_label
Caption: Supplementary material 12 (XLSX 159 kb)
Genes (344): H2AZ1, PIGX, HSP90AA1, EIF5A2, COX6A1, CRKL, POM121, CCNE2, CSTF1, CPSF4, CPSF1, MAPKAP1, KRT5, CDH1, TALDO1, POLR1D, PTBP1, JAG1, CDK4, COL5A2, ADCY3, LINGO1, HNRNPA2B1, NDUFS6, FANCD2, SMC3, RUNX1, YWHAG, BCL2L11, PYGL, VAMP1, NUP43, RRM2, ADA, POLR2D, PPP3R1, EIF2S2, E2F4, CTPS1, MAPK13, NARS2, NQO1, RTN4R, CSNK1E, HMGA1, SNRPD1, ODC1, PSMD14, PDGFA, MCM5, COL1A2, SPDL1, TFDP1, PFN2, AIMP2, POLR2G, POLD4, MED14, COX7A2L, DLD, LAMC2, NUP205, MIS12, CDK5R1, COL5A1, NR2C2AP, MAPRE1, EXOSC8, GINS4, SNRNP200, DARS2, PAIP1, CLNS1A, SMS, GINS1, TAF1B, EIF2S3, SRSF9, IGFBP2, RPL36A, HSPA5, CSTF3, TAF4, HSPA1B, DHX9, ITGB3BP, LSM2, GOT2, PAK2, NUP188, PARS2, HNRNPA1, TFB2M, POLR3E, ATP5MC1, MARCKS, RBBP7, PLAT, FGD1, TYMS, MARS2, COX5A, POLR3A, NUP210, DYNLL1, E2F1, SNRPG, KPNB1, PRKCI, RCC2, XDH, CASP3, BEX3, MDH1, BRCA2, RPL8, POLA1, PFDN4, SLC25A12, COX7B, BAK1, PFAS, MAD2L1, LIMK1, DDIT3, PSMD7, CENPQ, CLDN1, CPSF3, PLK1, STX6, SMUG1, DGUOK, PHLPP1, EZH2, LSM5, PAPOLA, HIBADH, RPS6KB2, PSMD12, GTF2E1, TK1, UMPS, VBP1, FANCE, NT5C3A, SEH1L, CKS1B, DST, GSR, RPS7, LDHA, UBE2T, TUBGCP5, GOT1, CDK8, DARS1, NECTIN1, SLC1A4, EFTUD2, EED, PRIM2, NDUFA12, TRIO, PLXNA1, PDIA6, RPE, ANAPC1, PIGO, RPL35A, TAF11, EDC3, DLL1, NRBP1, HNRNPD, FBXW9, DNA2, HIF1A, AHCTF1, CCT2, PSMF1, ITGA6, PHKG2, AFMID, PSME3, RPS3, YBX1, RPS27A, CCAR1, SMC1A, CNOT11, PSMA2, SUPT16H, PRKAG1, ETFA, CDK2, HNRNPUL1, MDC1, EIF3B, LSM1, RIT1, SLC7A11, OGG1, KPNA1, PSMD10, ORC6, SLC38A1, FUS, RAD21, TAF6, NDUFS3, ORC2, HNRNPF, NCK2, TFAM, CASP2, RPL37, PIGT, SLC7A5, SEC61G, YY1, POLR2F, CNOT2, TDG, GTF3C3, EIF2B4, NME4, APH1A, SDHC, KNL1, ALDOC, PDHX, PSMD11, FOXD1, MED6, LMNB1, AP1S1, CDC6, FANCF, PCBP2, CEP135, PRNP, RPA1, TUBB, COL1A1, KIF18A, IRS1, FBLIM1, E2F3, GYS1, SLC16A1, BRF2, PSMB4, ERCC2, ATR, XPO5, TUBB2A, PPP2R5C, COL3A1, ZWINT, GPI, DSP, RAD9A, NOP56, EXOSC3, NECTIN4, UQCRFS1, EIF2AK2, GTF2A2, PGAM1, XPO1, NUP42, RFC2, SRSF2, RPS6KB1, YJEFN3, CCNA2, PPIA, BANF1, ADSS2, ARID3A, PPAT, CCT5, IARS1, ATP5F1C, FANCC, SLBP, DSG2, EEF1G, SOS2, F11R, RAE1, VEGFA, WDR77, KRAS, YARS1, BUB1B, TAF5, RBMX, AZIN1, BUB3, OAT, GTF3C2, USP1, ERCC6L, PIK3R2, CS, PHF5A, DNAJB11, EIF4E, WEE1, FEN1, EIF4A1, EIF2B1, MED10, PRPS2, PCNA, SLC25A15, RNMT, THBS2, RFC3, TARBP2, NDUFA11, MED20, PFKP, EXOSC1, AKT2, CSTF2, PSMB2, CPSF2, PAK1, CEP76, EIF3H, STAT1, ACO2, RPIA, ASPH, PDK1, PMAIP1, EIF3G, GTF2E2, MRE11, ERO1A, POLR2H

Column: 13238_2017_480_MOESM14_ESM.xls-SurvivalAnalysishsa-500a-3pTarg-Unnamed_1
Caption: Supplementary material 14 (XLS 41 kb)
Genes (29): CA10, IGSF9B, PTGIS, LRRC19, DIO3, RPH3AL, ADGRE1, CCN4, USB1, MMP1, SPCS2, NPY1R, COL4A3, FBXO17, ACSM1, LIF, SPEG, TNFSF15, CYCS, GDAP1L1, RAI14, NOS3, PAPPA, GNG7, PRX, CNTN2, IL4R, CYP2W1, PTGER3
